Paper: PMC4029064
Gene lists read by software from the paper's tables and supplementary files (Rummagene). Names were converted to human gene symbols, whatever the organism studied; row order is not kept.

Column: v1.xml-Table_1-Tissue_Kallikrein
Genes (14): KLK1, KLK10, KLK11, KLK12, KLK13, KLK14, KLK2, KLK3, KLK4, KLK5, KLK6, KLK7, KLK8, KLK9
